Paper: PMC8919295
Source: Rummagene, which extracts columns of genes from supplementary tables. Genes are given as human symbols even where the study used another organism, and not in the table's order.

Column: main.nxml--Gene
Caption: protein ubiquitination genes identified through Ingenuity Pathway Analysis (QIAGEN Inc, https://www.qiagenbioinformatics.com/products/ingenuitypathway-analysis) (Kramer et al., 201**4**)  Analysis of the correlation of known VHL-associated partners and regulators with MZ1 DC50VHLUBE2HTCEB1TCEB2RBX1ARIH1NAE1DCUN1D1CUL2COPS5
Genes (10): ARIH1, COPS5, CUL2, DCUN1D1, ELOB, ELOC, NAE1, RBX1, UBE2H, VHL

Column: mmc2.xlsx-Supplemental_Table_S2-Supplemental_Table_S2_Genes_whose_expression_postively_or_negatively_assocaited_with_dBET1_DC50_by_p-value_cutoff_0_01_related_to_Figure_5
Caption: looked for genes whose expression correlates with PROTAC activity for both dBET1 and MZ1 (**Tables S2**)  Table S2. Genes whose expression positively or negatively associated with dBET1 DC50 by p-value cutoff 0.01, related to Figure 5
Genes (432): AARS2, ABCC10, ABCC9, ABCG8, ABHD14A, ACTR8, ADAMTS3, ADARB2, ADHFE1, ADNP, AGR2, AGRN, AHCYL1, AKT2, AMPD2, ANKRD2, ANKRD54, APOL1, AQP10, AREL1, ARF6, ARHGEF28, ARIH2, ARL8B, ARMC6, ASPH, ASPHD1, ATP13A1, ATRIP, ATXN3, BAP1, BHMT2, BLVRA, BMP2, BRD4, BRPF1, C19orf47, C1QL1, C2orf68, C3, C5orf15, C5orf46, C6orf62, C9orf153, CA13, CABIN1, CAMKK1, CARD10, CAV2, CCDC117, CCDC174, CCDC68, CCDC71, CCDC74A, CCDC74B, CCDC97, CCNYL1, CD70, CDC14B, CDKN2AIP, CEP20, CFAP298, CFH, CFHR1, CGNL1, CHERP, CHMP4A, CHSY1, CIB1, CIC, CKAP4, CLASP2, CLDN12, CMIP, CNOT10, COG8, COL4A6, COL8A1, COPE, CPA6, CPLANE1, CPNE8, CRBN, CRY1, CRYZ, CSNK2A3, CTCF, CYP26C1, DAW1, DCAF12L2, DCAF5, DDX47, DDX49, DMRTA1, DNAI7, DNAJC3, DOCK1, DOT1L, DPY19L3, DTHD1, EBI3, EDEM1, EEFSEC, EFNA5, EGF, EGLN3, EIF1AD, EIF1B, EIF2B5, ELP6, ENO4, ENPEP, EPC1, EPDR1, EPHX1, EPM2A, EPS8L2, ESS2, ESYT3, EXOG, EXOSC6, FABP4, FAM110A, FAM114A1, FAM120B, FAM13A, FBXO42, FBXO46, FBXW7, FEM1B, FHL1, FIGN, FLNC, FOXL2, FOXL2NB, FRG2, FSCN1, FSTL3, GAL3ST1, GALP, GAS2L3, GATAD2A, GCLM, GGA3, GLRX, GLRX3, GLTP, GMEB1, GNG11, GNG12, GOLGA8F, GOLT1B, GORASP1, GPAT4, GPC1, GPN1, GPN2, GPR135, GPRIN2, GPX3, GRB14, GSK3A, GSK3B, GSTM4, GYG1, HBS1L, HELQ, HELZ, HERC1, HES7, HIRA, HJURP, HKDC1, HMG20A, HNRNPUL1, HNRNPUL2, HOXA2, HOXD1, HOXD10, HYAL1, ID1, IKBIP, IL15, IL18R1, IMPDH2, IP6K1, IRF2BP1, JHY, KAT6A, KCMF1, KCNT2, KDM4B, KHNYN, KIFC3, KLHDC3, KLHL4, KMT2B, KPLCE, KRT33B, KRT34, LIF, LIN54, LIPC, LRIF1, LRP1B, LSM14A, MACO1, MARK2, MARK3, MAU2, MAVS, MAX, MED18, MED26, METTL14, METTL6, MFF, MGST1, MIGA1, MIPOL1, MKRN2, MMACHC, MON1A, MPI, MRPS25, MSANTD3, MT1A, MXRA7, NABP1, NGLY1, NME6, NOXRED1, NPHP1, NPRL2, NQO2, NRL, NSD3, OBSCN, OGFRL1, OR2L13, OTOG, OXNAD1, OXSR1, PANK2, PAPSS1, PAPSS2, PARS2, PATZ1, PCM1, PCNA, PDCD6IP, PDCD7, PDZK1, PFKP, PFN3, PGBD2, PGRMC1, PI4KA, PIAS1, PIP4P1, PLEKHA1, PNLIPRP1, POLDIP3, POLR2G, PON2, POU5F1, PPIL2, PPP1R3C, PPP1R8, PPP4R2, PRDX6, PRKN, PRMT2IP, PRMT9, PROCR, PRPF19, PRR3, PRRC2A, PSIP1, PSMF1, PTGR1, PTHLH, PTPN20, PTPRA, PUM2, QRICH1, RAB11FIP5, RAB2B, RAD54L2, RAF1, RASGEF1A, RBM10, RBM23, RBM5, RBM6, RBMS2, RCL1, REV3L, RFXANK, RHEB, RHOC, RING1, RNF123, RNF146, ROCK1, RPL15, RUSC2, SAA1, SACM1L, SAMD1, SBNO2, SCAP, SDR39U1, SEPHS2, SETD2, SF1, SH3GL3, SLC16A12, SLC16A3, SLC25A38, SLC4A2, SLC4A4, SLC6A8, SLX4IP, SMG9, SNRK, SNX1, SOWAHC, SP2, SPANXN1, SPANXN3, SPATA4, SSC4D, STARD3NL, STEAP3, STIMATE, SUGP1, SULT1A3, SULT1A4, SYNPO, TAB1, TASOR, TBC1D10B, TBC1D5, TBCCD1, TBP, TCEANC, TCEANC2, TCTN1, TECPR2, TFPI2, TGFA, THAP7, TINF2, TKTL2, TLR3, TLR6, TMED8, TMEM179, TMEM263, TMEM37, TMEM92, TNFAIP2, TNS2, TOP2B, TOPORS, TPK1, TRA2B, TRAPPC11, TRIM6, TRIO, TRIP10, TRNT1, TSPAN4, TTI2, TULP4, TUSC2, TUSC3, TXN, UBC, UBE2E1, UBOX5, UBP1, UGT1A4, UHRF2, UPF1, UPRT, UROD, USF2, USP19, USP4, VCAM1, VHL, VIPAS39, VPS16, VPS4A, VRK1, VSIG1, WDR48, WDR6, WDR74, WDR82, WDTC1, XPC, XRCC1, YY1, ZBED4, ZBTB41, ZBTB49, ZC3H10, ZC3H12A, ZC3H13, ZC3H4, ZFP42, ZFYVE1, ZFYVE26, ZNF24, ZNF34, ZNF407, ZNF445, ZNF48, ZNF487, ZNF490, ZNF526, ZNF561, ZNF574, ZNF619, ZNF654, ZNF708, ZRSR2, ZSCAN2, ZSWIM3

Column: mmc4.xlsx-Supplemental_Table_S4-Supplemental_Table_S4_Protein_ubiquitination_pathway_genes_whose_expression_positively_or_negatively_associated_with_dBET1_DC50_related_to_Table_3_and_4
Caption: ubiquitination genes identified through Ingenuity Pathway Analysis (QIAGEN Inc, https://www.qiagenbioinformatics.com/products/ingenuitypathway-analysis) (Kramer et al., 2014) (**Tables S4**)  Table S4. Protein ubiquitination pathway genes whose expression positively or negatively associated with dBET1 DC50, related to Table 3 and 4
Genes (9): BAP1, DNAJC3, FBXW7, PRKN, UBC, UBE2E1, USP19, USP4, VHL

Column: mmc5.xlsx-Supplemental_Table_S5-Supplemental_Table_S5_Protein_ubiquitination_pathway_genes_whose_expression_positively_or_negatively_associated_with_MZ1_DC50_related_to_Table_3_and_4
Caption: through Ingenuity Pathway Analysis (QIAGEN Inc, https://www.qiagenbioinformatics.com/products/ingenuitypathway-analysis) (Kramer et al., 2014) (Tables S4 and **S5**)  Table S5. Protein ubiquitination pathway genes whose expression positively or negatively associated with MZ1 DC50, related to Table 3 and 4
Genes (43): ANAPC4, ANAPC5, BAG1, BAP1, BIRC3, BIRC6, CBL, CRYAB, DNAJB11, DNAJB13, DNAJC11, DNAJC15, DNAJC16, DNAJC22, DNAJC3, ELOB, ELOC, HSP90AA1, HSPA12A, HSPB1, HSPB8, MED20, NEDD4, PRKN, PSMB8, PSMD6, PSME2, RBX1, SASS6, SMURF1, UBC, UBE2E1, UBE2H, UBE2Q1, UBE4A, UBE4B, UBR2, USP11, USP19, USP39, USP4, USP43, VHL

Column: mmc3.xlsx-Supplemental_Table_S3-Supplemental_Table_S3_Genes_whose_expression_postively_or_negatively_assocaited_with_MZ1_DC50_by_p-value_Cutoff_0_01_related_to_Figure_5
Caption: whose expression correlates with PROTAC activity for both dBET1 and MZ1 (Tables S2 and **S3**)  Table S3. Genes whose expression positively or negatively associated with MZ1 DC50 by p-value Cutoff 0.01, related to Figure 5
Genes (1075): A4GNT, ABCA1, ABCB7, ABCC10, ABCC3, ABCC4, ABCC9, ABLIM3, ABO, ABTB3, ACAD8, ACBD5, ACCS, ACIN1, ACMSD, ACSM5, ACTBL2, ACTR3C, ADAM12, ADAMTS1, ADAMTS16, ADAMTS3, ADAMTS9, ADAP2, ADHFE1, ADORA1, AGBL2, AGBL3, AGPAT4, AGRN, AGXT2, AHCYL1, AHNAK, AHNAK2, AHSA1, AK4, AK5, AK8, AKR1B1, ALCAM, ALDOA, ALKBH1, ALPK2, AMDHD2, AMIGO2, ANAPC4, ANAPC7, ANGEL1, ANKLE2, ANKRD2, ANKRD29, ANKRD33, ANKRD62, ANKS3, ANP32A, ANXA10, ANXA13, ANXA4, AP1S1, AP2M1, APOL1, APOL2, APP, AREL1, ARHGAP19, ARHGAP24, ARHGAP28, ARHGAP29, ARHGAP31, ARHGAP42, ARHGAP6, ARHGEF28, ARHGEF5, ARID1A, ARIH2, ARL4C, ARMC3, ARPC1B, ARRDC3, ARSL, ART1, ASPA, ASPH, ASPHD1, ATG2B, ATP10D, ATP6V0E1, ATP9B, ATPAF2, ATRIP, ATRNL1, ATXN10, ATXN3, B3GALT5, B9D2, BAG4, BAG5, BBS12, BCAR1, BCO1, BCO2, BDP1, BEND7, BET1, BHLHE40, BHMT, BHMT2, BICC1, BICD1, BLTP2, BNIP3, BPY2B, BPY2C, BRAP, BRI3, BRINP1, BTBD10, C10orf62, C12orf75, C19orf33, C1QL1, C1QL4, C2CD2L, C5orf15, C5orf46, C6orf58, C8orf48, CA12, CA2, CABCOCO1, CACNG5, CAMKK1, CAPG, CAPN12, CAPN7, CAPZA2, CARD10, CARHSP1, CARMIL1, CASC3, CAV2, CBR1, CCDC148, CCDC157, CCDC174, CCDC198, CCDC50, CCDC66, CCNK, CD151, CD177, CD63, CD68, CD70, CDC25A, CDH16, CDH2, CDK11A, CDK11B, CDK18, CDKN1A, CDR2, CDSN, CEACAM19, CELSR1, CEP164, CFAP20DC, CFAP221, CFAP69, CFAP90, CFHR1, CFLAR, CHD8, CHMP4A, CHST3, CIB1, CIMIP6, CINP, CIPC, CLASP2, CLCF1, CLDN1, CLDN18, CLDN2, CLEC4E, CLIC1, CLP1, CLPB, CLPX, CMBL, CNDP2, CNKSR3, CNN3, CNOT10, COBLL1, COL18A1, COL4A1, COPZ1, CORO1C, CPEB2, CPSF2, CPT2, CR1L, CREB5, CRLS1, CRMP1, CRNKL1, CRYAB, CRYZ, CSF1, CSF2, CSTF1, CSTPP1, CTCF, CTRB1, CTSD, CXCL14, CYB5R3, CYP4V2, CYREN, CYRIA, DAND5, DAPK1, DCAF12L1, DCAF6, DCBLD2, DCDC2, DCLK2, DCTD, DDX10, DDX24, DDX55, DDX6, DEFB125, DENND6A, DERA, DES, DGKI, DHCR24, DHRS3, DHX16, DHX30, DHX58, DICER1, DIRAS2, DISP1, DMAC2L, DMGDH, DMRTA1, DMTN, DNAAF2, DNAAF4, DNAAF8, DNAH5, DNAI4, DNAJB13, DNAJC15, DNAJC22, DNAL4, DNM1, DNM2, DOK4, DPF2, DPP4, DPYSL3, DRAM1, DSCAML1, DUSP23, DYNC1LI1, DYNC2LI1, DYNLT1, DZANK1, DZIP1L, EAF1, ECI1, EDA2R, EDIL3, EDN2, EFHB, EFNA5, EGLN3, EIF1AD, EIF1B, EIF2B4, EIF2S1, EIF4E2, EIF4EBP2, EIF4G3, EIF5A2, ELFN2, ELOC, EMSY, EMX1, EMX2, ENKUR, ENO2, ENO4, ENPEP, ENTPD7, ENTREP2, EPB41L4A, EPC2, EPDR1, EPHA6, EPHA7, EPS8, EPS8L2, ERFE, ERGIC1, ETAA1, EVA1A, EVC, EXOG, EXOSC7, FABP4, FABP6, FADS3, FAM114A1, FAM120B, FAM149A, FAM228A, FAM241B, FAM81B, FANCE, FANCM, FANK1, FARP1, FAS, FCRL6, FGF2, FHL2, FHOD3, FIGN, FLNA, FLNC, FLYWCH1, FOXC2, FOXK2, FOXL1, FSBP, FSTL3, FXYD2, G0S2, GAL3ST1, GALNT14, GALNT9, GARIN6, GAS2L3, GBP1, GBP3, GC, GDF15, GEMIN2, GFRA1, GGT1, GGTLC1, GGTLC2, GGTLC3, GID8, GIMD1, GLIPR1, GLIS1, GLIS2, GLIS3, GLMN, GLRX5, GLS, GLYATL1, GMEB1, GMPR2, GNG10, GNG11, GNG12, GNL3, GNL3L, GOLGA8F, GPIHBP1, GPN1, GPR15, GPR176, GPR45, GPRC5B, GPRC5C, GPRIN2, GRB10, GRB14, GRIA4, GSAP, GSDME, GTF2IRD1, GUCY1A1, GUCY1B1, GULP1, HABP2, HAVCR1, HCFC1R1, HEMK2, HGD, HHIPL2, HIBADH, HIPK2, HKDC1, HMBS, HNF1B, HNF4G, HNRNPLL, HNRNPUL2, HOGA1, HOMER2, HOXA2, HOXA3, HOXA4, HOXD10, HOXD11, HOXD8, HOXD9, HPS3, HSD17B14, HSD3B7, HSPA12A, HSPB1, HSPB8, HYDIN, IAH1, ID4, IFRD2, IFT22, IGFBP3, IGFBP7, IGFN1, IGSF5, IKBIP, IL15, IL15RA, IL20RB, IL32, IL7, IMMP2L, IMPA2, IMPDH2, ING5, INSYN2B, INTS15, INTS6, INTS9, IP6K1, IQCK, IQUB, ISM1, ITGA3, ITGB3, ITGB6, ITGB8, ITM2B, JCAD, KAZN, KCNJ16, KCNK3, KCNMA1, KCNS3, KCP, KCTD11, KCTD4, KCTD7, KDELR3, KHNYN, KIAA0408, KIAA0586, KIAA2013, KIF12, KIF3C, KIRREL1, KIRREL3, KLC1, KLF11, KLHDC7A, KLHL29, KLHL4, KMT2B, KRABD3, KRCC1, KRI1, KRT10, KRT33B, KRT34, KRTAP17-1, L2HGDH, LACTB2, LAMTOR5, LAT, LCA5L, LEMD1, LEO1, LEPR, LEPROT, LFNG, LGALS1, LHX1, LIF, LIMK1, LIMS1, LIMS3, LITAF, LMNTD2, LMO1, LOC102724197, LPP, LRIF1, LRP12, LRP4, LRR1, LRRC61, LRRIQ1, LRRN4, LXN, LY96, LZIC, MADD, MAP1B, MAP3K21, MAPK10, MAPK1IP1L, MAPRE3, MARK3, MBD5, MCTP1, MCU, MDGA1, MDN1, MEAK7, MED6, MEN1, MET, METRN, METTL27, METTL3, METTL6, MGAT4B, MGLL, MGST1, MGST3, MICAL3, MICU1, MIOX, MIS18BP1, MLXIP, MOGS, MON1A, MPC2, MPP1, MRPL14, MRPL33, MRPS6, MSANTD3, MSC, MSL1, MSRB1, MTCL1, MTERF4, MTFR1, MTFR1L, MTMR10, MTMR4, MTOR, MTREX, MXRA7, MYADM, MYH9, MYL12A, MYL6, MYOG, MYOM3, N4BP1, NAT10, NBN, NCAPD3, NCEH1, NCKIPSD, NCS1, NDRG1, NDST1, NDUFS5, NEFL, NEK1, NEK4, NEK6, NEMF, NEURL3, NEXN, NFKBIZ, NGDN, NHS, NKRF, NLGN1, NOBOX, NOP9, NPC1, NPEPL1, NPHP1, NPRL2, NPY1R, NPY5R, NR1H4, NRDE2, NSF, NSMCE4A, NTNG1, NTPCR, NUDT13, NUDT9, NUPR1, NXF1, NXNL2, NYX, OBSCN, OCIAD2, OGDHL, OGFRL1, OPTN, OR1N2, OR2A5, OR2S2, OR4F15, OSGIN2, OXA1L, OXNAD1, OXSR1, P3H2, PABPC4L, PACSIN2, PADI1, PALLD, PALM2AKAP2, PANK4, PANX2, PARD3, PARP2, PAWR, PAX2, PAX8, PBLD, PBRM1, PCBD1, PCSK5, PDCD6IP, PDE10A, PDE12, PDGFB, PDGFC, PDHB, PDLIM7, PDXK, PDZK1, PDZK1IP1, PEA15, PELO, PFDN1, PFKFB3, PFKP, PGAM1, PGAM4, PGBD5, PGRMC2, PHF8, PHLDA3, PHLDB1, PHPT1, PIAS1, PIP4P1, PJVK, PKD2, PKHD1, PKIA, PLA1A, PLAAT4, PLCB4, PLEKHA1, PLEKHA2, PLEKHH2, PLK2, PLOD2, PLPPR5, PLXDC2, PLXNB2, PMEPA1, PMM2, PNMA2, PNRC2, POC1A, POFUT4, POLE2, POLR1B, POU3F3, POU5F1, POU5F1B, PPARGC1A, PPFIA4, PPIL6, PPP1R1A, PPP1R3B, PPP1R42, PPP1R8, PPP1R9A, PPP2R5C, PPP4R2, PPP4R3A, PPWD1, PREX2, PRICKLE1, PRKAG2, PRKCA, PRMT2, PRMT5, PRPF39, PRR3, PSEN1, PSORS1C1, PSPC1, PTCD2, PTCD3, PTCHD4, PTH2R, PTHLH, PTPN13, PTPN14, PTPN3, PTPRD, PTPRM, PTPRR, PUM2, QPRT, QRFPR, QRICH1, RAB11FIP5, RAB18, RAB2B, RAB9A, RAB9B, RABGGTA, RADX, RAI14, RALB, RANBP9, RAPGEF3, RASSF7, RBBP9, RBKS, RBM10, RBM25, RBM39, RBM46, RBM5, RBMS1, RBPMS, RBSN, RCN1, RCOR1, RFT1, RGS17, RGS20, RGS22, RHEB, RHEX, RHOC, RHOQ, RIC8A, RIN2, RIOK1, RIPK2, RIPK4, RIPOR1, RIT1, RNF121, RNF123, RNF128, RNF185, RNF207, RNF215, RNF31, RNF34, RNF8, RNLS, RPA2, RPL26L1, RPP14, RPUSD3, RRAD, RRAS2, RRM2B, RSPH14, RTL6, RTN4, RUSC2, RWDD3, RYR2, SAA1, SALL1, SART1, SBNO2, SCAP, SCIN, SCTR, SDCBP, SDR39U1, SEC14L2, SEC14L6, SEMA4B, SEMA5B, SEMA6A, SERPINB7, SERPINE1, SERTM1, SERTM2, SETD3, SETD4, SETD5, SGCE, SGK2, SH2D5, SH3BP2, SHISA9, SIK3, SIRPA, SKAP2, SKI, SLC15A4, SLC16A12, SLC16A4, SLC17A1, SLC17A3, SLC22A2, SLC25A30, SLC25A33, SLC25A38, SLC34A1, SLC35F3, SLC39A9, SLC3A1, SLC41A2, SLC47A2, SLC4A2, SLC4A4, SLC6A13, SLC9D1, SLCO4C1, SMAD3, SMAD6, SMAD7, SMCO2, SMIM10, SMPDL3A, SMPX, SMURF1, SNW1, SNX10, SNX27, SNX7, SOAT1, SOX1, SP140, SPAG16, SPAG17, SPAG4, SPANXN1, SPANXN5, SPART, SPATA18, SPATA20, SPATA21, SPATA31E1, SPATA4, SPATS2L, SPDL1, SPECC1, SPEF1, SPMAP2, SPOCK1, SPON1, SPOUT1, SPP1, SPSB2, SPX, SQOR, SQSTM1, SRC, SREK1, SRGAP1, SRI, SRRM1, SRSF5, SRSF6, SSU72, SSX7, STAC, STARD3NL, STAT1, STAT6, STAU2, STEAP3, SULT1A1, SUPT16H, SUZ12, SYCE1L, SYNJ1, SYNPO, SYT13, TAF1, TAF4, TAF5, TAF6L, TALDO1, TAS2R1, TBC1D19, TBC1D2, TBXAS1, TCTN1, TCTN2, TDP2, TECPR2, TEX2, TFCP2, TGFA, TGFBI, THAP12, THSD1, TIMD4, TIMM9, TINAG, TINF2, TLCD4, TLL1, TLL2, TLR3, TM2D1, TM4SF19, TMCC1, TMED10, TMED8, TMEM130, TMEM139, TMEM141, TMEM14C, TMEM17, TMEM178B, TMEM216, TMEM243, TMEM263, TMEM35B, TMEM44, TMEM51, TMEM54, TMEM60, TMEM63B, TMEM9, TMIGD1, TMPRSS11A, TMSB10, TMSB15B, TMX2, TNFRSF10B, TNFRSF12A, TNFRSF9, TNFSF10, TNFSF9, TNIP1, TNS1, TOP1, TOP3A, TOX4, TP53BP2, TP53RK, TPD52L1, TPK1, TPM1, TPST1, TRA2A, TRABD2B, TRAIP, TRAPPC6B, TRHDE, TRIM55, TRIM56, TRIM74, TRIO, TRIQK, TRMT6, TRMT61A, TRNP1, TRNT1, TRPA1, TRPC7, TRUB1, TSPAN10, TSPAN12, TSPAN19, TSPAN2, TSPAN4, TSR3, TSSK4, TTI1, TTLL5, TTLL9, TTYH3, TUBA1C, TUBA4B, TUSC1, TUSC2, TUSC3, TXNDC9, UBC, UBE2H, UBIAD1, UBP1, UBQLNL, UBR2, UBXN6, UGCG, UGT1A4, UGT1A6, UGT2B7, UNC5A, USF3, USP17L2, USP17L24, USP19, UTS2B, UXS1, VCAM1, VCAN, VCPKMT, VEPH1, VHL, VIPAS39, VLDLR, VPS26B, VRK1, WDFY3, WDR1, WDR33, WDR74, WDR91, WDR93, WSB2, WSCD1, WWC1, WWTR1, XKR5, XKR9, XRCC3, YIPF5, YLPM1, YTHDC2, YY1, ZBBX, ZBTB18, ZC3H12A, ZC3H7B, ZDHHC7, ZFP36L1, ZFYVE1, ZFYVE26, ZNF117, ZNF211, ZNF385D, ZNF451, ZNF473, ZNF487, ZNF566, ZNF589, ZNF608, ZNF638, ZNF684, ZPR1, ZSCAN22, ZW10
